Paper: PMC12732882
Source: Rummagene, which extracts columns of genes from supplementary tables. Genes are given as human symbols even where the study used another organism, and not in the table's order.

Column: foods-14-04348.nxml-Table_1-Gene_Symbol
Genes (8): ALDH1A1, CYP1A1, CYP2J2, CYP2R1, GPX3, MMP3, SERPINB2, STEAP4

Column: foods-14-04348.nxml-Table_2-Gene_Symbol
Genes (14): ALAS1, COX15, CYP1A1, CYP2B6, CYP2J2, CYP2R1, FECH, FLVCR1, PTGIS, PTGS1, PTGS2, SLC46A1, STC2, STEAP4
